Paper: PMC11929499
Source: Rummagene, which extracts columns of genes from supplementary tables. Genes are given as human symbols even where the study used another organism, and not in the table's order.

Column: pnas.2417674122.sd02.xlsx-Sheet1-Target_gene
Genes (5): HBG1, SPTB, PCSK9, HBE1, NCOR2
